Paper: PMC6791712
Gene lists read by software from the paper's tables and supplementary files (Rummagene). Names were converted to human gene symbols, whatever the organism studied; row order is not kept.

Column: v1.xml-Table_1-Gene
Genes (33): CRYBB3, LSS, AGK, CRYBA2, HSF4, CRYBB2, CRYBA1, CRYAB, MIP, MAF, UNC45B, PITX3, VIM, CRYGS, BFSP1, CRYAA, CHMP4B, EPHA2, GJA3, CRYBA4, CRYGC, CRYGB, LEMD2, GJA8, CRYGD, WFS1, BFSP2, FYCO1, GCNT2, CRYBB1, LIM2, NHS, TDRD7
